Paper: PMC8918553
Source: Rummagene, which extracts columns of genes from supplementary tables. Genes are given as human symbols even where the study used another organism, and not in the table's order.

Column: 41392_2022_893_MOESM1_ESM.docx-3-Gene_name
Caption: A was presented in first to 30th of the 30 bp sequence. (Supplementary Fig. **S1**)  Supplementary materials
Genes (9): TNFRSF8, BIK, KCNB1, ANO1, TMC1, DGCR2, ACSF2, EFCAB6, RXRA
